Source: Rummagene, which extracts columns of genes from supplementary tables. Genes are given as human symbols even where the study used another organism, and not in the table's order.

Genes (7): SIRT3, SIRT4, SIRT6, SIRT2, SIRT1, SIRT7, SIRT5
Column: biomolecules-15-01445.nxml-Table_1-SIRT

Genes (6): SIRT7, SIRT5, SIRT1, SIRT6, SIRT3, SIRT2
Column: biomolecules-15-01445.nxml-Table_2-SIRT

Paper: PMC12562329
